Paper: PMC10613284
Gene lists read by software from the paper's tables and supplementary files (Rummagene). Names were converted to human gene symbols, whatever the organism studied; row order is not kept.

Column: 41467_2023_42585_MOESM4_ESM.xlsx-Figure1g-Hugo_Symbol
Caption: Source Data
Genes (16): ASXL1, ATM, CALR, CBL, CUX1, DNMT3A, EZH2, IDH2, JAK2, MPL, PTPN11, SETBP1, SF3B1, SRSF2, TET2, TP53

Column: 41467_2023_42585_MOESM4_ESM.xlsx-Figure4-Gene
Caption: Source Data
Genes (396): ABL1, ACTG1, AKT1, AKT2, AKT3, ALK, ALOX12B, AMER1, APC, AR, ARAF, ARHGEF28, ARID1A, ARID1B, ARID2, ARID3A, ARID3B, ARID3C, ARID4A, ARID4B, ARID5A, ARID5B, ASXL1, ASXL2, ATM, ATP6AP1, ATP6V1B2, ATR, ATRX, ATXN2, AURKA, AURKB, AXIN1, AXL, B2M, BACH2, BAP1, BARD1, BCL10, BCL11B, BCL2, BCL6, BCOR, BCORL1, BCR, BIRC3, BLM, BRAF, BRCA1, BRCA2, BRD4, BRIP1, BTG1, BTK, CALR, CARD11, CASP8, CBFB, CBL, CCND1, CCND2, CCND3, CCNE1, CD274, CD28, CD58, CD79A, CD79B, CDC73, CDH1, CDK12, CDK4, CDK6, CDK8, CDKN1B, CDKN2A, CDKN2B, CDKN2C, CEBPA, CHEK1, CHEK2, CIC, CIITA, CRBN, CREBBP, CRKL, CRLF2, CSF1R, CSF3R, CTCF, CTNNB1, CUX1, CXCR4, CYLD, DAXX, DDR2, DDX3X, DIS3, DNMT3A, DOT1L, DTX1, DUSP22, EED, EGFR, EGR1, EP300, EP400, EPHA3, EPHA5, EPHA7, EPHB1, ERBB2, ERBB3, ERBB4, ERG, ESCO2, ESR1, ETNK1, ETV6, EZH2, FANCA, FANCC, FANCD2, FAS, FAT1, FBXO11, FBXW7, FGF19, FGF3, FGF4, FGFR1, FGFR2, FGFR3, FGFR4, FLCN, FLT1, FLT3, FLT4, FOXL2, FOXO1, FOXP1, FURIN, FYN, GATA1, GATA2, GATA3, GNA11, GNA12, GNA13, GNAQ, GNAS, GNB1, GRIN2A, GSK3B, H1-2, H1-3, H1-4, H1-5, H2AC11, H2AC16, H2AC17, H2AC6, H2BC11, H2BC12, H2BC17, H2BC5, H3C2, H3C8, HDAC1, HDAC4, HDAC7, HGF, HIF1A, HLA-A, HNF1A, HRAS, ID3, IDH1, IDH2, IGF1, IGF1R, IGF2, IKBKE, IKZF1, IKZF3, IL7R, INPP4B, IRF1, IRF4, IRF8, IRS2, JAK1, JAK2, JAK3, JARID2, JUN, KDM5A, KDM5C, KDM6A, KDR, KEAP1, KIT, KMT2A, KMT2B, KMT2C, KMT2D, KMT5A, KRAS, KSR2, LCK, LMO1, LTB, MALT1, MAP2K1, MAP2K2, MAP2K4, MAP3K1, MAP3K13, MAP3K14, MAPK1, MAPK3, MCL1, MDM2, MDM4, MED12, MEF2B, MEN1, MET, MGA, MGAM, MITF, MLH1, MOB3B, MPEG1, MPL, MRE11, MSH2, MSH6, MTOR, MYC, MYCL, MYCN, MYD88, NBN, NCOR1, NCOR2, NCSTN, NF1, NF2, NFE2, NFE2L2, NKX2-1, NOTCH1, NOTCH2, NOTCH3, NOTCH4, NPM1, NRAS, NSD1, NSD2, NT5C2, NTRK1, NTRK2, NTRK3, P2RY8, PAK5, PALB2, PARP1, PAX5, PBRM1, PCBP1, PDCD1, PDGFRA, PDGFRB, PDPK1, PDS5B, PHF6, PIGA, PIK3C2G, PIK3C3, PIK3CA, PIK3CG, PIK3R1, PIK3R2, PIM1, PLCG1, PLCG2, PMS2, PNRC1, POT1, PPP2R1A, PRDM1, PRKAR1A, PTCH1, PTEN, PTPN1, PTPN11, PTPN2, RAD21, RAD50, RAD51, RAD51B, RAD51C, RAD51D, RAD52, RAD54L, RAF1, RARA, RB1, REL, RET, RHOA, RICTOR, RNF43, ROBO1, ROS1, RPTOR, RRAGC, RTEL1, RUNX1, RUNX1T1, SAMHD1, SDHA, SDHB, SDHC, SDHD, SETBP1, SETD1A, SETD1B, SETD2, SETD3, SETD4, SETD5, SETD6, SETD7, SETDB1, SETDB2, SF3B1, SGK1, SH2B3, SMAD2, SMAD4, SMARCA4, SMARCB1, SMARCD1, SMC1A, SMC3, SMG1, SMO, SOCS1, SOX2, SP140, SPEN, SPOP, SRC, SRSF2, STAG1, STAG2, STAT3, STAT5A, STAT5B, STAT6, STK11, SUFU, SUZ12, SYK, TBL1XR1, TBX3, TENT5C, TERT, TET1, TET2, TET3, TGFBR2, TNFAIP3, TNFRSF14, TOP1, TP53, TP63, TRAF2, TRAF3, TRAF5, TSC1, TSC2, TSHR, TYK2, U2AF1, U2AF2, UBR5, VAV1, VAV2, VHL, WT1, XBP1, XPO1, ZRSR2

Column: 41467_2023_42585_MOESM4_ESM.xlsx-SupplementaryFigure1b-Hugo_Symbol
Caption: Source Data
Genes (20): ASXL1, BRAF, CALR, CEBPA, DNMT3A, FLT3, IDH1, IDH2, JAK2, KIT, KRAS, MAP2K1, MPL, MYD88, NPM1, NRAS, RUNX1, SF3B1, TET2, TP53
